Source: Rummagene, which extracts columns of genes from supplementary tables. Genes are given as human symbols even where the study used another organism, and not in the table's order.

Genes (7): CD274 EPAS1 KRAS NCOA3 PKN3 PLK1 VEGFA
Column: pharmaceutics-13-01638.nxml--siRNA_Target
Caption: gene expression in PDAC also emphasize the need for RNAi mediated approach for therapy. **Table 2**  siRNA-based therapeutics in preclinical pancreatic cancer modelsKRASPKN3Nerve growth factorPLK1βIII-tubulinVEGFEPAS1NCOA3ARHGEF4, CCDC88A,LAMTOR2, mTOR, NUP85, and WASF2TR3PD-L1Galectin-9

Paper: PMC8541396
